Paper: PMC11616623
Gene lists read by software from the paper's tables and supplementary files (Rummagene). Names were converted to human gene symbols, whatever the organism studied; row order is not kept.

Column: SC-016-D4SC06804A-s001.pdf-1-Reference
Genes (10): FAU, HTR1E, RPS21, RPS23, RPS24, RPS25, RPS26, RPS27, RPS28, RPS29
